Paper: PMC13743782
Source: Rummagene, which extracts columns of genes from supplementary tables. Genes are given as human symbols even where the study used another organism, and not in the table's order.

Column: 41431_2026_2228_MOESM2_ESM.docx-1-Gene
Genes (13): PSMD12 DNAH1 ARID1B SON PALB2 CCDC22 KAT8 RYR1 CHMP1A PRDM13 DAW1 FBN2 ALG12
